Paper: PMC12451676
Source: Rummagene, which extracts columns of genes from supplementary tables. Genes are given as human symbols even where the study used another organism, and not in the table's order.

Column: RA-015-D5RA05273D.nxml-Table_1-Sample; RA-015-D5RA05273D-s001.pdf-0-Sample; RA-015-D5RA05273D-s001.pdf-2-Unnamed_0
Genes (5): F5 F2 F3 ATP5PF F7
